Paper: PMC13602538
Gene lists read by software from the paper's tables and supplementary files (Rummagene). Names were converted to human gene symbols, whatever the organism studied; row order is not kept.

Column: 13567_2026_1840_MOESM1_ESM.docx-0-Gene_names
Genes (108): AASDHPPT ACADM ACTC1 AIFM1 AK2 ALDOA AMOT ARF4 ARHGEF12 ATP1A3 ATP5F1C ATP5PB BUB3 CALML5 CAT CDR2L CFL1 CHCHD1 COQ9 CS CTBP1 CYB5R3 DCTPP1 DDOST DDX3Y DNAJA1 EIF3I EIF3K EIF5A2 ELAVL1 FARSA FKBP3 FLG GRPEL1 GSTK1 H2BC11 HBB HDHD5 HMGN1 HNRNPD HNRNPH3 HSDL2 HSPE1 KPRP LMNB1 MDH2 MRPS2 MRPS22 MTHFD2 MYL6 NAA50 NDUFA6 NIFK NONO NUCLEOLIN NUDT21 NUMA1 PCMT1 PDIA3 PLRG1 PLS3 PPIA PSIP1 PSMA4 PSMD2 PYCR1 RAB21 RACK1 RAN RBM14 RBM4 RNF126 RPL10 RPL22 RPL32 RPL38 RPS11 RPS12 RPS19BP1 RPS20 RPS27 RPSA S100A7 SBSN SERPINH1 SF1 SLC1A5 SLC25A3 SMARCA5 SNRNP70 SNRPA1 SNRPB SNRPD1 SPATA1 SRSF4 SRSF7 STUB1 SUCLG1 TARDBP TCOF1 TIMM44 TOMM5 TP53 TRA2B TRMT112 TUBA1B VCP YWHAZ
